Gene lists read by software from the paper's tables and supplementary files (Rummagene). Names were converted to human gene symbols, whatever the organism studied; row order is not kept.

Genes (5): HSPA9 LEP MATN1 NDUFB6 TNPO1
Column: 10796_2021_Article_10193.nxml--Unnamed_0
Caption: as indicates the presence or absence of method bias. The results presented in Table **7**  Discriminant validityRACMPTRICIOBSTRNMOTCPX

Paper: PMC8412855
